Gene lists read by software from the paper's tables and supplementary files (Rummagene). Names were converted to human gene symbols, whatever the organism studied; row order is not kept.

Genes (11): TRAPPC11 TRAPPC5 TRAPPC2 TRAPPC4 TRAPPC13 TRAPPC9 TRAPPC8 TRAPPC3 TRAPPC10 TRAPPC12 TRAPPC1
Column: v1.xml-Table_2-HumanSubunit

Paper: PMC6989042
